Paper: PMC2744324
Gene lists read by software from the paper's tables and supplementary files (Rummagene). Names were converted to human gene symbols, whatever the organism studied; row order is not kept.

Column: v1.xml-Table_3-Gene
Genes (12): SDK1, CPED1, KCND2, PACRG, GLCCI1, ING3, OPRM1, MEOX2, HDAC9, TSPAN12, PRKN, QKI
